Paper: PMC7439016
Source: Rummagene, which extracts columns of genes from supplementary tables. Genes are given as human symbols even where the study used another organism, and not in the table's order.

Column: fnagi-12-00250.nxml--Region
Caption: and projection tracts, e.g., corona radiata (for full results see Figures 2, 3 and **Tables 2**)  MD clusters with a significant group interactionACRSCRPCRCCSLFALICRICECSFOFPTRT
Genes (6): TBXT, ACR, QPCT, PTCHD3, FXYD5, KITLG
